Gene lists read by software from the paper's tables and supplementary files (Rummagene). Names were converted to human gene symbols, whatever the organism studied; row order is not kept.

Genes (755): ABCA10 ABCA5 ABCB1 ABCB4 ABCB8 ACAD8 ACBD5 ACE ACOT11 ACSL3 ACTR2 ACTR3B ACY3 ADCYAP1R1 AEBP1 AFTPH AGPAT4 AKT1 ALDH3B1 AMMECR1L AMN AMOTL1 AMZ1 ANGEL2 ANKIB1 ANKMY1 ANKRD11 ANKRD45 ANKRD49 ANKRD9 APLP2 APOB APOH ARHGAP1 ARHGAP12 ARL1 ARL10 ARL14 ARVCF ASB1 ASB4 ATF3 ATG4B ATG9B ATP10A ATP1B1 ATP6V1C2 ATRN ATXN1 B3GAT1 B3GNT2 BAG5 BAIAP2 BANP BBS10 BBS9 BCAS2 BCL2L13 BET1 BIN1 BIRC2 BKGD BLVRA BLZF1 BMS1 BOK BPTF BRF1 BTBD6 BTN2A1 C1D C1orf105 C1orf21 C1orf87 C20orf141 C6orf120 C6orf62 C7orf25 C8A C8B CAB39 CACNA2D1 CACNG1 CACNG4 CACNG5 CALCA CALCR CAMK2B CAP2 CAPN10 CAPN2 CAPS2 CARD14 CASC3 CASD1 CASQ2 CCDC146 CCDC38 CCDC40 CCDC7 CCDC82 CCDC88A CCL20 CCND1 CCNY CCT6B CD58 CDC42BPB CDC42EP4 CDC73 CDH13 CDH15 CDK10 CDKAL1 CDON CDR2L CEBPG CEP290 CEP68 CFH CFHR2 CHGB CHLSN CHMP6 CHRAC1 CHRFAM7A CHST1 CHST12 CLASP1 CLDN12 CLTB CLTCL1 CNRIP1 COL1A2 COL22A1 COL4A3 COL6A3 COMMD1 COPS8 COX19 CPEB4 CPLX2 CPT1A CPT2 CPXM1 CRADD CREM CRIP2 CRISPLD2 CRKL CROT CRY2 CSF3 CTBP2 CUL2 CUL3 CYB561 CYP51A1 CYTH1 CYTH3 D2HGDH DAB1 DACT2 DBN1 DCLRE1B DDX25 DDX42 DDX5 DEGS1 DEK DENND2C DGCR2 DGCR6 DGCR6L DGCR8 DISP1 DLL1 DMRTB1 DMTF1 DNAJB6 DNER DOCK1 DOCK10 DOCK7 DPEP1 DPY19L1 DSTN DTYMK DUSP10 DUSP6 DYNC2H1 DYRK3 ECHS1 EDEM3 EDN1 EHBP1 ELK3 ELK4 ELOVL2 ENPP7 EPB41L5 EPC1 ERBB2 ERCC3 ESPNL ETAA1 EXT2 F13B F2 F5 FAABTP FADS6 FAM111A FAM120B FAM133B FAM135B FAM20C FAM76B FAM8A1 FANCL FARP2 FARSB FASTK FBXO28 FBXO31 FBXO36 FGD6 FGFR4 FGGY FKBP1B FKBP9 FNDC1 FOXF1 FOXK1 FSCN1 FZD8 GAL GALNS GALNT11 GAS2L3 GATAD1 GCM2 GDAP2 GFRA4 GH1 GHRHR GLI2 GLI3 GLIPR1 GLIPR1L1 GLIPR1L2 GLRX2 GLYAT GLYATL2 GMPR GNA12 GNA13 GNAI1 GNPTAB GNRH2 GP1BB GPATCH1 GPC1 GPR17 GPR20 GPR35 GPR83 GPRC5C GREB1 GREM1 GSDMB HAL HAO1 HDAC4 HDLBP HECW1 HERC2 HERPUD2 HES6 HGF HIPK1 HIVEP1 HMCN1 HOOK1 HS6ST1 IFT25 IFT54 IFT80 IFT88 IGF2R IGSF3 IL10 IL17D IL20 ILKAP ING5 INPP5A INTS1 IQCE IRS1 ITGB1 ITM2C ITSN2 IVNS1ABP IWS1 JAG1 JAG2 JAM3 JRKL JUN KBTBD2 KCNE4 KCNG4 KCNH2 KCNH6 KCNQ3 KCNS3 KCTD2 KCTD3 KIAA0319 KIAA0513 KIAA1191 KIF13A KIF16B KIF19 KIF26A KIF5B KIFAP3 KLC1 KLF13 KLHDC4 KLHDC8A KLHL20 KLHL22 KLHL29 KNDC1 KRIT1 KRR1 L1TD1 LAMC1 LASP1 LATS2 LDHC LDLRAD1 LFNG LGALS3BP LIG3 LMBR1 LMTK1 LPCAT4 LRP4 LRP8 LRRC27 LRRC37A3 LRRC42 LRRFIP1 LSM5 LY6D LY6K LYNX1 LZTR1 MAD1L1 MADD MAFK MAGI2 MAGI3 MAN1A2 MAP1LC3B MAP3K2 MAP3K3 MAP3K4 MAPKAPK2 MARK1 MARK3 MAS1 MBTPS1 MDM4 MED17 MEIS1 MEIS2 MIA3 MICAL3 MICALL2 MKKS MLF1 MLPH MMP27 MOGAT1 MRGPRD MRPL32 MS4A4A MTA1 MTIF2 MTIF3 MTMR2 MTMR6 MYEOV MYF5 MYL7 MYOD1 MYSM1 NADSYN1 NCOA1 NDRG1 NDUFA10 NEDD9 NENF NFIA NKX1-2 NOL7 NOM1 NPLOC4 NR2C1 NRP1 NRSN1 NSD1 NSL1 NT5C NUB1 NUDCD3 NUDT14 NUDT19 NVL OBSL1 OCM OMA1 OPCML ORMDL3 OTUD7A OXT PACS2 PACSIN3 PANK2 PAOX PAPOLB PAPOLG PARD3 PARP4 PARS2 PAWR PAXIP1 PCLO PCSK2 PDE10A PDGFA PDGFD PDLIM7 PELI1 PER2 PEX1 PFKFB2 PFN3 PFN4 PGAM2 PGR PHACTR1 PHF20L1 PHLDA1 PHTF1 PHTF2 PIGC PIWIL4 PLCB1 PLCB4 PLEKHA6 PLEKHA7 PLEKHF1 PLG PLXDC1 PLXNC1 PMS2 PNMT PNPT1 POLM POMZP3 PON2 PON3 PPP1R12A PPP1R13B PPP1R9A PPP2R2D PPP2R5A PPP3R1 PRDM10 PRDX6 PRKAA2 PRKAG2 PRKAR1B PRKCI PRND PRNP PROC PRODH PROX1 PSMD1 PSMD3 PSPC1 PTGFRN PTK2 PTPN12 PTPN14 PTPN18 PTPN4 PTPRA PTPRN2 PUM2 PUS10 RAB17 RAB18 RAB1A RAB21 RAB24 RAB3GAP2 RAB6C RAG2 RALA RAMP1 RANBP9 RAPGEFL1 RAPSN RBAK RBM24 RC3H1 RCOR1 REL RFFL RGS1 RGS16 RGS9 RHBDD1 RHEB RHOB RHPN2 RNF121 RNF17 RNF2 RNF213 RNF216 RNF32 RNF6 ROCK2 RP9 RPS6KC1 RRBP1 RSBN1 RSPH10B RSRC1 RTN4 RUNDC3B SAMD9 SAP130 SAP18 SCG2 SCG5 SCGN SCLY SCYL2 SCYL3 SDK1 SERPINC1 SERPINE2 SERTAD2 SESN3 SFT2D1 SFT2D3 SFXN1 SGCE SGCG SGSH SHANK2 SLC12A6 SLC16A5 SLC19A3 SLC1A4 SLC1A7 SLC25A13 SLC25A40 SLC26A11 SLC29A4 SLC34A1 SLC36A4 SLC38A10 SLC39A13 SLC41A1 SLC45A4 SLC4A3 SLC7A9 SLFN12 SLURP1 SMC6 SMG7 SMOC2 SMPD4 SMYD2 SNAP25 SNAP29 SNED1 SNRPN SNX19 SOX13 SOX4 SOX6 SPATA13 SPG7 SPRED1 SPRN SPTY2D1 SRI SSBP3 STARD3 STEAP3 STK11IP STK25 STK32C STK35 SVIL SYT1 TAF1C TASP1 TBC1D15 TBP TBX10 TBX20 TCAP TCERG1L TCP1 TDRD9 TFPI2 THAP2 THAP4 THAP7 THBS1 THBS2 THRA TIMP2 TJP1 TM2D1 TMCC2 TMEM121 TMEM123 TMEM17 TMEM176A TMEM176B TMEM185B TMEM59 TMEM60 TMTC3 TNFRSF19 TNRC18 TNRC6C TP53I3 TPH1 TPMT TPR TPTE2 TRIB1 TRIB2 TRIM33 TRIM45 TRIP12 TSHB TSHZ3 TSN TSNARE1 TSPAN18 TSPAN2 TSSK2 TTC32 TTC4 TTYH3 TXNRD2 UBE2D4 UBE2F UBE2L3 UBE3A UBE3C UBOX5 UCHL5 UEVLD UGP2 UNC5A UPK3B USH1C USH1G USP1 USP10 USP12 USP24 USP34 USP36 USP42 UTP20 VAMP4 VCF1 VEPH1 VMA22 VPS16 VPS41 VPS54 WAC WARS2 WDFY1 WDR20 WDR27 WFDC1 WIPF2 WIPI2 WTAP XPO1 XPO4 YAP1 YIPF1 YKT6 YOD1 ZBTB37 ZBTB41 ZBTB44 ZC3H11A ZC3H11D ZCCHC14 ZDHHC17 ZDHHC20 ZDHHC8 ZEB1 ZFAND2A ZFP41 ZFYVE21 ZMYM2 ZMYM5 ZNF133 ZNF184 ZNF25 ZNF254 ZNF33A ZNF343 ZNF346 ZNF37A ZNF429 ZNF430 ZNF438 ZNF507 ZNF536 ZNF66 ZNF675 ZNF676 ZNF681 ZNF708 ZNF714 ZNF770 ZNF778 ZNF85 ZNF91 ZNF99 ZP3 ZRANB1
Column: 432_2024_5650_MOESM2_ESM.xlsx-Sheet5-Unnamed_1

Genes (756): ABCA10 ABCA5 ABCB1 ABCB4 ABCB8 ACAD8 ACBD5 ACE ACOT11 ACSL3 ACTR2 ACTR3B ACY3 ADCYAP1R1 AEBP1 AFTPH AGPAT4 AKT1 ALDH3B1 AMMECR1L AMN AMOTL1 AMZ1 ANGEL2 ANKIB1 ANKMY1 ANKRD11 ANKRD45 ANKRD49 ANKRD9 APLP2 APOB APOH ARHGAP1 ARHGAP12 ARL1 ARL10 ARL14 ARVCF ASB1 ASB4 ATF3 ATG4B ATG9B ATP10A ATP1B1 ATP6V1C2 ATRN ATXN1 B3GAT1 B3GNT2 BAG5 BAIAP2 BANP BBS10 BBS9 BCAS2 BCL2L13 BET1 BIN1 BIRC2 BKGD BLVRA BLZF1 BMS1 BOK BPTF BRF1 BTBD6 BTN2A1 C1D C1orf105 C1orf21 C1orf87 C20orf141 C6orf120 C6orf62 C7orf25 C8A C8B CAB39 CACNA2D1 CACNG1 CACNG4 CACNG5 CALCA CALCR CAMK2B CAP2 CAPN10 CAPN2 CAPS2 CARD14 CASC3 CASD1 CASP12 CASQ2 CCDC146 CCDC38 CCDC40 CCDC7 CCDC82 CCDC88A CCL20 CCND1 CCNY CCT6B CD58 CDC42BPB CDC42EP4 CDC73 CDH13 CDH15 CDK10 CDKAL1 CDON CDR2L CEBPG CEP290 CEP68 CFH CFHR2 CHGB CHLSN CHMP6 CHRAC1 CHRFAM7A CHST1 CHST12 CLASP1 CLDN12 CLTB CLTCL1 CNRIP1 COL1A2 COL22A1 COL4A3 COL6A3 COMMD1 COPS8 COX19 CPEB4 CPLX2 CPT1A CPT2 CPXM1 CRADD CREM CRIP2 CRISPLD2 CRKL CROT CRY2 CSF3 CTBP2 CUL2 CUL3 CYB561 CYP51A1 CYTH1 CYTH3 D2HGDH DAB1 DACT2 DBN1 DCLRE1B DDX25 DDX42 DDX5 DEGS1 DEK DENND2C DGCR2 DGCR6 DGCR6L DGCR8 DISP1 DLL1 DMRTB1 DMTF1 DNAJB6 DNER DOCK1 DOCK10 DOCK7 DPEP1 DPY19L1 DSTN DTYMK DUSP10 DUSP6 DYNC2H1 DYRK3 ECHS1 EDEM3 EDN1 EHBP1 ELK3 ELK4 ELOVL2 ENPP7 EPB41L5 EPC1 ERBB2 ERCC3 ESPNL ETAA1 EXT2 F13B F2 F5 FAABTP FADS6 FAM111A FAM120B FAM133B FAM135B FAM20C FAM76B FAM8A1 FANCL FARP2 FARSB FASTK FBXO28 FBXO31 FBXO36 FGD6 FGFR4 FGGY FKBP1B FKBP9 FNDC1 FOXF1 FOXK1 FSCN1 FZD8 GAL GALNS GALNT11 GAS2L3 GATAD1 GCM2 GDAP2 GFRA4 GH1 GHRHR GLI2 GLI3 GLIPR1 GLIPR1L1 GLIPR1L2 GLRX2 GLYAT GLYATL2 GMPR GNA12 GNA13 GNAI1 GNPTAB GNRH2 GP1BB GPATCH1 GPC1 GPR17 GPR20 GPR35 GPR83 GPRC5C GREB1 GREM1 GSDMB HAL HAO1 HDAC4 HDLBP HECW1 HERC2 HERPUD2 HES6 HGF HIPK1 HIVEP1 HMCN1 HOOK1 HS6ST1 IFT25 IFT54 IFT80 IFT88 IGF2R IGSF3 IL10 IL17D IL20 ILKAP ING5 INPP5A INTS1 IQCE IRS1 ITGB1 ITM2C ITSN2 IVNS1ABP IWS1 JAG1 JAG2 JAM3 JRKL JUN KBTBD2 KCNE4 KCNG4 KCNH2 KCNH6 KCNQ3 KCNS3 KCTD2 KCTD3 KIAA0319 KIAA0513 KIAA1191 KIF13A KIF16B KIF19 KIF26A KIF5B KIFAP3 KLC1 KLF13 KLHDC4 KLHDC8A KLHL20 KLHL22 KLHL29 KNDC1 KRIT1 KRR1 L1TD1 LAMC1 LASP1 LATS2 LDHC LDLRAD1 LFNG LGALS3BP LIG3 LMBR1 LMTK1 LPCAT4 LRP4 LRP8 LRRC27 LRRC37A3 LRRC42 LRRFIP1 LSM5 LY6D LY6K LYNX1 LZTR1 MAD1L1 MADD MAFK MAGI2 MAGI3 MAN1A2 MAP1LC3B MAP3K2 MAP3K3 MAP3K4 MAPKAPK2 MARK1 MARK3 MAS1 MBTPS1 MDM4 MED17 MEIS1 MEIS2 MIA3 MICAL3 MICALL2 MKKS MLF1 MLPH MMP27 MOGAT1 MRGPRD MRPL32 MS4A4A MTA1 MTIF2 MTIF3 MTMR2 MTMR6 MYEOV MYF5 MYL7 MYOD1 MYSM1 NADSYN1 NCOA1 NDRG1 NDUFA10 NEDD9 NENF NFIA NKX1-2 NOL7 NOM1 NPLOC4 NR2C1 NRP1 NRSN1 NSD1 NSL1 NT5C NUB1 NUDCD3 NUDT14 NUDT19 NVL OBSL1 OCM OMA1 OPCML ORMDL3 OTUD7A OXT PACS2 PACSIN3 PANK2 PAOX PAPOLB PAPOLG PARD3 PARP4 PARS2 PAWR PAXIP1 PCLO PCSK2 PDE10A PDGFA PDGFD PDLIM7 PELI1 PER2 PEX1 PFKFB2 PFN3 PFN4 PGAM2 PGR PHACTR1 PHF20L1 PHLDA1 PHTF1 PHTF2 PIGC PIWIL4 PLCB1 PLCB4 PLEKHA6 PLEKHA7 PLEKHF1 PLG PLXDC1 PLXNC1 PMS2 PNMT PNPT1 POLM POMZP3 PON2 PON3 PPP1R12A PPP1R13B PPP1R9A PPP2R2D PPP2R5A PPP3R1 PRDM10 PRDX6 PRKAA2 PRKAG2 PRKAR1B PRKCI PRND PRNP PROC PRODH PROX1 PSMD1 PSMD3 PSPC1 PTGFRN PTK2 PTPN12 PTPN14 PTPN18 PTPN4 PTPRA PTPRN2 PUM2 PUS10 RAB17 RAB18 RAB1A RAB21 RAB24 RAB3GAP2 RAB6C RAG2 RALA RAMP1 RANBP9 RAPGEFL1 RAPSN RBAK RBM24 RC3H1 RCOR1 REL RFFL RGS1 RGS16 RGS9 RHBDD1 RHEB RHOB RHPN2 RNF121 RNF17 RNF2 RNF213 RNF216 RNF32 RNF6 ROCK2 RP9 RPS6KC1 RRBP1 RSBN1 RSPH10B RSRC1 RTN4 RUNDC3B SAMD9 SAP130 SAP18 SCG2 SCG5 SCGN SCLY SCYL2 SCYL3 SDK1 SERPINC1 SERPINE2 SERTAD2 SESN3 SFT2D1 SFT2D3 SFXN1 SGCE SGCG SGSH SHANK2 SLC12A6 SLC16A5 SLC19A3 SLC1A4 SLC1A7 SLC25A13 SLC25A40 SLC26A11 SLC29A4 SLC34A1 SLC36A4 SLC38A10 SLC39A13 SLC41A1 SLC45A4 SLC4A3 SLC7A9 SLFN12 SLURP1 SMC6 SMG7 SMOC2 SMPD4 SMYD2 SNAP25 SNAP29 SNED1 SNRPN SNX19 SOX13 SOX4 SOX6 SPATA13 SPG7 SPRED1 SPRN SPTY2D1 SRI SSBP3 STARD3 STEAP3 STK11IP STK25 STK32C STK35 SVIL SYT1 TAF1C TASP1 TBC1D15 TBP TBX10 TBX20 TCAP TCERG1L TCP1 TDRD9 TFPI2 THAP2 THAP4 THAP7 THBS1 THBS2 THRA TIMP2 TJP1 TM2D1 TMCC2 TMEM121 TMEM123 TMEM17 TMEM176A TMEM176B TMEM185B TMEM59 TMEM60 TMTC3 TNFRSF19 TNRC18 TNRC6C TP53I3 TPH1 TPMT TPR TPTE2 TRIB1 TRIB2 TRIM33 TRIM45 TRIP12 TSHB TSHZ3 TSN TSNARE1 TSPAN18 TSPAN2 TSSK2 TTC32 TTC4 TTYH3 TXNRD2 UBE2D4 UBE2F UBE2L3 UBE3A UBE3C UBOX5 UCHL5 UEVLD UGP2 UNC5A UPK3B USH1C USH1G USP1 USP10 USP12 USP24 USP34 USP36 USP42 UTP20 VAMP4 VCF1 VEPH1 VMA22 VPS16 VPS41 VPS54 WAC WARS2 WDFY1 WDR20 WDR27 WFDC1 WIPF2 WIPI2 WTAP XPO1 XPO4 YAP1 YIPF1 YKT6 YOD1 ZBTB37 ZBTB41 ZBTB44 ZC3H11A ZC3H11D ZCCHC14 ZDHHC17 ZDHHC20 ZDHHC8 ZEB1 ZFAND2A ZFP41 ZFYVE21 ZMYM2 ZMYM5 ZNF133 ZNF184 ZNF25 ZNF254 ZNF33A ZNF343 ZNF346 ZNF37A ZNF429 ZNF430 ZNF438 ZNF507 ZNF536 ZNF66 ZNF675 ZNF676 ZNF681 ZNF708 ZNF714 ZNF770 ZNF778 ZNF85 ZNF91 ZNF99 ZP3 ZRANB1
Column: 432_2024_5650_MOESM2_ESM.xlsx-Sheet5-Unnamed_2

Genes (67): ASH1L BAZ2B CAMTA1 CAMTA2 CC2D1A CREB5 ELF2 EPAS1 ETS2 FOXD1 FOXJ3 FOXO3 FOXP1 GATA2 GTF2IRD1 HAND1 HBP1 HEY2 HMGN3 HOXC9 INSM1 JUN JUND KLF10 KLF11 KLF5 L3MBTL4 MEIS2 MXD1 NANOG NCOA1 NFIL3 PROX1 RFX1 SKI SMAD9 TBX20 TCF7L2 TEF TFAP2B THAP8 TSC22D1 ZBTB2 ZBTB20 ZBTB40 ZBTB43 ZEB2 ZFP14 ZFP42 ZFPM2 ZKSCAN1 ZNF143 ZNF365 ZNF398 ZNF423 ZNF483 ZNF536 ZNF554 ZNF618 ZNF644 ZNF704 ZNF746 ZNF783 ZNF789 ZNF800 ZNF83 ZXDC
Column: 432_2024_5650_MOESM2_ESM.xlsx-Sheet7-Supplementary_Table-S7_General_information_about_genes_involved_in_motif_FOXK1_HUMAN_H11MO_0_A_screened_by_get_TFs_function

Paper: PMC10957705
